Source: Rummagene, which extracts columns of genes from supplementary tables. Genes are given as human symbols even where the study used another organism, and not in the table's order.

Genes (16): CAPN6 HPRT1 FOXO4 HLA-G WNT4 WNT6 ALDH1A1 DIO2 WNT2 LAMB3 DKK1 NCOA2 CDKN1C SFRP1 FSTL3 CCR7
Column: cells-14-01024.nxml-Table_1-Gene_Name

Paper: PMC12249151
